Paper: PMC12012255
Source: Rummagene, which extracts columns of genes from supplementary tables. Genes are given as human symbols even where the study used another organism, and not in the table's order.

Column: JCH-27-e70047.nxml-TABLE_2-mRNA
Genes (7): RAB5A, GAPDH, NLRP2, CYBB, VDR, NEK7, CASP7

Column: JCH-27-e70047.nxml-TABLE_5-TF
Genes (18): STAT1, ELF1, RUNX1, ETS1, EGR1, SP2, CTCF, ERG, FOXA2, IRF1, SPI1, NRF1, SP1, FOXA1, RAD21, BHLHE40, GABPA, ETV1

Column: JCH-27-e70047.nxml-TABLE_5-TF_1
Genes (21): NRF1, RAD21, GABPA, JUN, USF1, TBP, SPI1, ZEB1, FOSL2, JUND, MAZ, YY1, MAX, POLR2A, CEBPB, MYC, FOS, USF2, FOXA2, MITF, FOXA1
